Gene lists read by software from the paper's tables and supplementary files (Rummagene). Names were converted to human gene symbols, whatever the organism studied; row order is not kept.

Genes (7): GLIS3, GNPTG, INS, INSR, PTF1A, WFS1, ZNF808
Column: 125_2023_Article_6030.nxml--Gene_reference_sequence_in_hg19

Paper: PMC10709478
